Paper: PMC6422046
Gene lists read by software from the paper's tables and supplementary files (Rummagene). Names were converted to human gene symbols, whatever the organism studied; row order is not kept.

Column: NIHMS1503936-supplement-2.xlsx-Sheet1-Experiment_target
Caption: files provided by the Consortium. A list of ENCODE datasets used is provided in **Supplementary Table 3**
Genes (160): ATF3, MIER1, LEF1, ETV6, MCM3, YBX1, XRCC4, ESRRA, NELFE, PHF8, HLTF, HDGF, CEBPB, ZBTB11, POLR3A, NR2F1, SMAD2, DDX20, CBX1, SUZ12, SMARCA4, ATF1, ZHX1, CTCF, ELK1, ELF1, HDAC1, CBX8, NFRKB, COPS2, NBN, ZNF384, IKZF1, BMI1, BACH1, ZMIZ1, HMGN3, KDM5B, BDP1, L3MBTL2, E2F4, CREBBP, MYNN, NRF1, BRF2, CHD2, CHAMP1, NFE2, GTF3C2, FOS, ZMYM3, ZNF318, BHLHE40, MBD2, MXI1, NCOR1, TBL1XR1, ZBTB40, NSD2, CUX1, NKRF, E2F6, GATA2, ZBTB33, RNF2, TCF7, EP300, RCOR1, CHD7, GTF2B, SP1, SMARCE1, SAP30, ZEB2, CBX3, JUNB, POLR2A, CSDE1, FOXK2, POLR3G, JUN, MAZ, IRF2, KDM1A, SMARCA5, GTF2F1, BCOR, TAL1, TRIM28, TCF7L2, MCM7, CREB3L1, DPF2, SMARCB1, ARNT, H2AZ1, NFYA, RFX5, SIRT6, CCNT2, SMC3, SMAD5, PKNOX1, RAD51, RFX1, NFYB, MAFK, TARDBP, ZNF263, YBX3, MYC, GATA1, TBP, KAT8, ZNF274, MAFF, CBX2, LARP7, MLLT1, RBBP5, UBTF, RAD21, CHD4, USF2, HDAC6, SREBF1, CDC5L, TRIM24, YY1, ZKSCAN1, EMSY, NCOA1, HCFC1, MAX, BRF1, HDAC2, SIN3A, CEBPZ, ARID3A, REST, RUNX1, KAT2B, NR2F6, KDM4B, HES1, SETDB1, JUND, CHD1, ZC3H11A, MITF, CBX5, MCM5, ZNF24, ZBED1, KLF16, MTA2, SUPT5H, EZH2, NR2C2, ZNF143
